Paper: PMC11190669
Source: Rummagene, which extracts columns of genes from supplementary tables. Genes are given as human symbols even where the study used another organism, and not in the table's order.

Column: main.nxml-Table_3-Symbol
Genes (19): CD83, E2F4, HBEGF, HCST, HLA-G, IRAK1, ITGAV, MPG, NFKBIZ, NR3C1, PIK3CA, PKM, SMAD4, SP3, TANK, TBK1, TGFBR2, TNFSF12, ZC3H12A
